Paper: PMC6615398
Source: Rummagene, which extracts columns of genes from supplementary tables. Genes are given as human symbols even where the study used another organism, and not in the table's order.

Column: IDOJ-10-365.nxml--Gene_mutation
Genes (10): AAGAB, AQP5, COL14A1, DSG1, GJB2, KRT1, POMP, RHBDF2, SERPINB7, SLURP1
